Paper: PMC8241079
Gene lists read by software from the paper's tables and supplementary files (Rummagene). Names were converted to human gene symbols, whatever the organism studied; row order is not kept.

Column: IDRD_24_1245369.nxml--Formula
Caption: **Table 1**  Composition, entrapment efficiency, vesicle diameter and ex vivo permeation parameters of TIZ-loaded nanotransfersomesF1F2F3F4F5F6F7F8F9F10F11F12TIZ solution
Genes (10): ATP5PF F3 F5 F8 F10 F7 F12 F2 F11 F9
